Gene lists read by software from the paper's tables and supplementary files (Rummagene). Names were converted to human gene symbols, whatever the organism studied; row order is not kept.

Genes (334): ADAM12, ADAMTS8, ADAMTSL2, ADIPOQ, AIMP2, ALDH1A1, ALDH1A2, ALDH3A2, ALDOB, AMBP, APOF, ARHGEF15, ARL4C, ARPP21, ART1, ATP5F1C, ATP6V0A1, ATXN7, BAD, BAG2, BAIAP3, BANP, C1QA, C3AR1, CA1, CA7, CABIN1, CACNA1A, CACNA1S, CACNB1, CAMP, CANX, CAPN2, CAV1, CBR3, CCL17, CCL22, CCL23, CCL24, CCNA2, CCR1, CCR2, CCR3, CCR7, CCR8, CCR9, CCT6A, CD180, CD1C, CD1E, CD2, CD209, CD22, CD27, CD28, CD2AP, CD33, CD34, CD37, CD4, CD48, CD63, CD72, CD79A, CD79B, CD84, CD8A, CD96, CDC14A, CDC25C, CDC27, CDC50B, CDH18, CDK1, CENPA, CETN2, CETP, CFP, CHN1, CILP, CIRBP, CLCN5, CLDN4, CLEC10A, CLEC1B, CNN1, COL10A1, COL14A1, COL1A2, COL6A2, COLEC10, COPB1, COQ3, COX4I1, COX5B, COX7C, CRHBP, CRY2, CRYBB1, CSF1, CSF1R, CSN1S1, CSNK1A1, CSNK1G3, CTSG, CTSW, CUEDC2, CUX2, CXCR6, CYC1, CYP19A1, DAB1, DDX47, DENND1A, DES, DNTT, DRP2, DSC1, DSG3, DUT, DYNC1LI2, EBF2, EFNB3, EIF2B2, ELK1, EMCN, ENO1, ERG, ETV3, F3, FBXL5, FCER1A, FCER2, FCGR3B, FGF7, FGFBP1, FKTN, FLT3, FOXI1, FOXP3, FPR3, FSCN2, GGA2, GGCX, GIMAP4, GIPR, GJB3, GJB5, GLB1, GOLGA4, GOLGB1, GP5, GPD1, GPR4, GPX7, GYG1, GZMB, GZMH, GZMM, H2AX, H2BC17, HAMP, HAND2, HBB, HDC, HDLBP, HIVEP3, HMOX2, HNRNPA2B1, HOXA3, HOXB9, HP, HRH4, HS3ST2, HSF4, HTR1B, IDUA, IFNG, IL18RAP, IL1A, IL5RA, INTS5, IPO5, IRF4, ISLR, KCNA2, KCNMB1, KDELR2, KDM6B, KDR, KIF22, KLF1, KLRB1, KLRD1, KRT19, KRT2, KRT6B, KRT7, KRTAP1-1, LAG3, LAMA3, LAPTM4B, LILRA1, LILRA2, LILRA5, LILRB4, LMTK2, LRRFIP1, LYL1, MAB21L2, MAN2C1, MAPK1, MCF2L2, MEN1, MFAP3, MLF2, MLH1, MMP17, MMP3, MMRN1, MMRN2, MORF4L2, MPO, MTRF1, MYBPC2, MYBPH, MYCT1, MYL1, MYL4, MYOC, NCAN, NCKAP1L, NFRKB, NFYA, NPAT, NUP98, OLIG2, P2RY13, PADI4, PARP11, PDCD1, PFN2, PGK1, PHKB, PIR, PLCG1, PLP2, PLS3, PLXDC1, PLXNB3, PMFBP1, PNOC, POLE2, POU6F1, PPP2R1B, PRG2, PRMT2, PTCRA, PTEN, PTGDR, PTGER3, PTTG1IP, PYHIN1, RAB7A, RAD50, RAG2, RALA, RASSF7, RBL2, RER1, RFX2, RGS1, RGS11, RIC8A, RNF113A, RNGTT, RNPEPL1, RNPS1, ROBO4, RYR3, S100A12, S100A14, S1PR2, SACM1L, SCRG1, SDAD1, SGCG, SIGLEC6, SLC10A3, SLC11A1, SLC31A1, SLC38A7, SLC45A2, SLC5A2, SLC6A13, SMC6, SNPH, SNX5, SON, SORCS3, SPIB, SPINT1, SPINT2, STAG3, SURF2, TAF6, TEK, THOP1, TKTL1, TLL2, TMEM11, TNC, TNFSF18, TNNT2, TNP2, TNPO3, TP53TG5, TPO, TPP1, TRAT1, TSHR, TUBB1, TYR, UBE2G1, UBE2I, VENTX, VPREB1, VPREB3, WDFY3, ZBTB32, ZMYM4, ZNF221, ZNF3, ZNRF4
Column: 41598_2025_23772_MOESM1_ESM.xlsx-Table_S3-Unnamed_10

Genes (319): ABCA6, ABCC2, ABTB2, ADIPOQ, AIMP1, ALDOB, AMBP, ANPEP, AP1M2, AP4E1, APCS, APOF, ART3, ATG2B, ATP5MC1, BAIAP3, BPI, BUB3, C1QB, CA8, CABP5, CACNA1C, CACNA1S, CACNB1, CACNB2, CACNG1, CALR, CAMLG, CANX, CAPN3, CAV1, CCDC88A, CCKAR, CCL18, CCN4, CCNB1, CCR1, CCR6, CCR8, CD163, CD19, CD209, CD226, CD244, CD33, CD36, CD3D, CD40LG, CD5, CD63, CD72, CD79A, CD79B, CD8B, CDC123, CDC25C, CDH15, CELSR3, CENPA, CEPT1, CETP, CHAF1B, CHEK1, CHIT1, CILP, CLEC10A, CLEC1A, CLEC4A, CLU, COG2, COL10A1, COL19A1, COL1A1, COL3A1, COL5A3, COL8A2, COLEC10, COMP, COX15, COX5B, COX7A1, COX8A, CPA3, CRTAM, CRYGD, CSF1, CSF1R, CSF2RB, CSNK1G3, CSNK2A2, CTLA4, CTNNA1, CTNNBL1, CTRB2, CUL1, CUX2, CXCL9, CXCR2, CXCR6, CYBB, CYP19A1, DAGLA, DAZL, DDX3X, DHX9, DIPK2B, DOC2B, DPEP2, DPF3, DPT, DRC4, DSP, DYNLT1, EIF4E2, EMILIN1, ENTPD1, EPB42, EPHA1, ESR2, ETV3, FANCA, FARP2, FBXL5, FCER1A, FCRL2, FDPS, FDX1, FKBP15, FLNB, FLT3, FOXC2, FOXP3, FPR2, FPR3, FTO, GFRA2, GGCX, GJB5, GLT8D1, GLUD1, GMFB, GMIP, GNA15, GNAS, GPR15, GPR183, GRIA1, GRIK3, GRIN1, GZMA, GZMH, H2BC17, H3C1, H3C3, HADHB, HAND2, HDLBP, HIC1, HLA-DOA, HMBS, HMOX2, HNRNPL, HOXA11, HOXA3, HOXD10, HPGDS, HRH2, HSPB7, HTR1B, HTR2B, ICOS, IER3, IGF2BP3, IGLL1, IL16, INSL3, IPCEF1, IPO5, IRF6, ISLR, ITIH4, JAK3, KCNN3, KDR, KIFC1, KIRREL1, KRT17, LAD1, LAG3, LAIR2, LAMB3, LAMP1, LILRB2, LMTK1, LRRC36, LTF, LTK, LY9, LYVE1, MAPK12, MBD4, MCF2L2, MGAT2, MGAT5, MGST3, MINPP1, MMRN2, MPHOSPH6, MPO, MRTFA, MS4A3, MYCT1, MYF5, MYH2, MYL12B, MYL2, MYOG, MYOM1, NCKAP1L, NCR1, NDUFA1, NDUFA8, NEK1, NFATC4, NFRKB, NT5C, OSM, P2RY13, PAK2, PCNT, PDCD10, PI3, PKLR, PLCG1, PLCL1, PLXDC1, PNOC, POLDIP3, POMP, PRELP, PREPL, PRF1, PRG2, PRKAG1, PRL, PRMT2, PRMT5, PRTN3, PSD, PSMA6, PTGDR, PTGER3, PTP4A2, PTPN4, PTPRCAP, PWP1, RAPGEF6, REM1, RGS13, RHAG, RNASE2, RNF7, ROBO4, RRP1B, RYR3, SARDH, SDS, SERPINB10, SH2D1A, SHQ1, SIGLEC6, SIGLEC8, SKI, SLAMF1, SLC19A1, SLC4A1, SLC9A5, SLCO5A1, SNX2, SPAG8, SSR4, TACSTD2, TAF15, TBC1D5, TBX4, TCEAL4, TGM5, THBD, TIE1, TLR7, TNC, TNFRSF13B, TNFSF11, TNFSF18, TPO, TPSAB1, TRADD, TRAF3, TREM1, TSHB, TSPAN13, TSPAN32, TTLL5, TXNL4A, TYRP1, UAP1L1, UBE2G1, UBE2I, UBE2L3, UTP20, VCAN, VENTX, VPREB1, VPREB3, XPO7, ZBTB32, ZMYND11, ZNF221, ZNF282
Column: 41598_2025_23772_MOESM1_ESM.xlsx-Table_S3-Unnamed_11

Genes (319): AAK1, ABTB2, ACD, ACE, ADIPOQ, ADNP, AGK, AHSP, ALG8, AMBP, ANPEP, AOX1, APCS, APOA1, APOF, ARHGEF1, ARHGEF15, ARPP21, B3GNT3, BAIAP3, BRDT, BTN2A1, BUD31, C3AR1, CABIN1, CACNA1A, CACNB4, CACNG1, CANX, CAPNS1, CASP10, CASQ1, CBY1, CCL13, CCL22, CCN2, CCR4, CCR5, CCT6A, CD101, CD209, CD34, CD3E, CD3G, CD6, CD63, CD79A, CD79B, CD80, CDC14A, CDK1, CDK2, CDK9, CEACAM4, CENPA, CFP, CHAD, CHMP2A, CHRNG, CILP, CLCN7, CLDN5, CLEC5A, CLIC1, CLSTN2, CMKLR1, CNMD, CNN1, CNR2, COL14A1, COL1A2, COL5A1, COL5A3, COPA, COX15, COX7B, COXFA4, CPA3, CRYBB1, CSF3R, CSNK1G3, CTBP1, CTLA4, CTSG, CUL7, CXCR2, CXCR3, CYBA, CYBB, CYP19A1, CYP27A1, DAB1, DAPK2, DCTD, DEFA4, DEPDC5, DHX8, DLAT, DLEC1, DNAH6, DNTT, DPYS, DSP, DSTN, DVL1, DYNC1H1, DYNC1LI2, DYNLL1, EFNB3, EIF1B, EIF2B2, ELAVL3, EREG, ERN1, EXD2, EZH1, FBXO40, FCER1G, FCER2, FEN1, FLT3, FLT4, FMO1, FMO3, FOXP3, FST, GABPA, GALNT8, GATA1, GGCX, GIMAP4, GIMAP6, GJB3, GNA15, GNB3, GNG5, GPR171, GPR4, GPSM3, GRIA3, GRSF1, GUCA1A, GYS2, GZMA, GZMK, H1-1, H3C1, H3C3, HAND2, HDAC6, HEXA, HEXB, HIC1, HINT1, HMGB2, HOXA3, HOXB2, HOXD11, HPD, HRH4, ICOS, IDUA, IFNG, IFRD2, IGLL1, IL18RAP, IL5RA, IMPACT, INPP4A, ITK, JAG2, JAK3, KANK3, KARS1, KCNA5, KCNAB2, KCNE4, KCNK10, KCNK13, KDR, KIF11, KLRD1, KLRG1, KRT6B, L1TD1, LAD1, LOXL1, LPAR4, LRRC36, LSP1, LTC4S, LTK, LY86, LY9, LYL1, LYVE1, MAPKAPK2, MDH2, MGAT2, MGAT5, MGMT, MMP19, MMP25, MMP3, MMP8, MNT, MORF4L2, MRPL15, MS4A1, MS4A4A, MS4A6A, MTRF1, MYCT1, MYH1, MYO9A, NCKAP1L, NDUFB1, NFATC4, NFE2L2, NKG7, NKX3-1, NMUR1, NOL9, NOTCH4, NPAS1, NSMAF, NT5C, NUP205, P2RY13, PADI2, PAICS, PCNT, PDCD1, PFN2, PHF20L1, PI3, PKD2L1, PKP1, PKP3, PLCG1, PLCL1, PLS3, PNOC, PNPLA2, POU2F1, PRG2, PRKG1, PSD, PSMB3, PSMB5, PTEN, PTGDR, PTPN4, QRSL1, RAB3GAP1, RANBP9, RAPSN, REM1, RGS1, RGS11, RHAG, RHCE, RNASE2, RNGTT, ROBO4, RUNX2, RUVBL1, S100B, SCARF1, SERPINB10, SFN, SH2D1A, SH2D3A, SIGLEC1, SIGLEC6, SIGLEC8, SIT1, SLAMF8, SLPI, SMC6, SNED1, SP140, SPIB, SPN, SPTAN1, SRP54, SSTR3, TBC1D16, TCTN3, TFEC, TIE1, TMED9, TMEM39B, TNFRSF13B, TNFSF11, TP73, TPP2, TRAF3, TRAT1, TREM1, TSLIG3A, TSPO, TUB, TUBB1, UBE2B, UBE2G1, UNG, VCAN, VENTX, VPREB3, VSIG4, VTI1B, WNT16, XCL1, ZCCHC8, ZNF236, ZNF611, ZNF701, ZNF771
Column: 41598_2025_23772_MOESM1_ESM.xlsx-Table_S3-Unnamed_12

Genes (293): ADAM18, ADAMTS12, ADIPOQ, AIMP2, ANKRD1, ANKRD55, ANPEP, AOX1, AP1M2, AP2M1, APCS, APOA1, APOA2, ARHGAP15, ARHGEF15, ARL6IP4, ASH2L, BAG3, BEST1, BMS1, BRD2, C19orf53, C8A, CACNB2, CALB1, CAPN2, CASP5, CASQ1, CAST, CAV1, CCDC81, CCDC88A, CCL17, CCL23, CCR3, CCR6, CCR9, CD160, CD164, CD22, CD28, CD3G, CD63, CD79B, CD81, CD8A, CD9, CDC14A, CDC20, CDH15, CDSN, CELSR3, CETN2, CETP, CHMP7, CILP, CLEC1A, CLEC1B, CLEC5A, CLIC1, CLTC, CMA1, CNKSR1, CNR1, COL1A1, COL3A1, COL5A2, COL5A3, COPA, COPB1, CPA2, CPAP, CTLA4, CTNNA3, CTSG, CXCL13, CYBB, CYP19A1, DAB1, DAB2, DAD1, DAZL, DBI, DCN, DEPDC5, DGKB, DIAPH1, DIO2, DLEC1, DLG4, DNAJB1, DNAJB14, DPEP2, DPT, DUT, E4F1, ECHS1, EGR4, EIF4E, ELN, EPHA3, ERG, ERN1, EXOC1, F3, FCER1G, FCER2, FCN1, FDX1, FIBP, FLRT3, FNDC3A, GAST, GATA1, GGA2, GIPR, GJA4, GJB5, GK2, GNG3, GNLY, GOLGA4, GP1BA, GPR137, GPR15, GPR171, GPR3, GPR52, GYPA, GZMB, GZMK, H2AZ1, HARS1, HBB, HCRTR2, HES2, HEXA, HIF1A, HK3, HOXB3, HPD, HPGDS, HRH4, HSPB6, ICOS, IGBP1, IL1A, INSL3, IPO5, ISLR, ITGA2B, ITGA8, KANK3, KCNJ1, KCNJ13, KCNJ14, KCNK13, KDR, KIF22, KIF26B, KRT1, KRT19, KRT5, LAD1, LAG3, LAIR2, LAMA3, LAPTM4A, LAPTM4B, LPAR4, LRP4, LTF, LY6H, LYST, MAK, MAN2C1, MAPK14, MBD4, MCM3, MEP1B, MIF, MLH3, MMP25, MMRN1, MMRN2, MRPL28, MS4A6A, MSH3, MSR1, MTRF1, MYH2, NDUFA8, NDUFB7, NDUFS2, NDUFS5, NFE2L2, NKG7, NOP53, NOTCH4, NPAT, OMD, P2RY14, PAX2, PGM1, PI3, PIR, PLCG1, PLCL1, PNOC, PNPLA2, POLR1G, POLR2A, POP5, PREB, PRF1, PRG2, PRKCB, PRTN3, PSMD10, PTCRA, PTGDR, PTGIR, PURA, QPCT, QRSL1, RABGEF1, RALA, RAPGEF1, RARA, RASA2, RBL2, RFC4, RHD, RHOF, RNASE3, RUNX1, RUVBL1, SARDH, SCAMP3, SCRG1, SERPINB5, SFN, SGCA, SGCD, SH2D1A, SH3BP1, SIGLEC9, SLC19A1, SLC1A2, SLC1A7, SLC25A32, SLC31A1, SNED1, SNX2, SORCS3, SOX15, SPTAN1, SSR4, ST14, TBX4, TCF21, TCL1A, TKTL1, TLX2, TPM3, TPP1, TPR, TRADD, TRAF1, TRAT1, TREM1, TREM2, TRIM3, TRMT112, TRPM6, TSHR, TTN, TULP4, UBAP2, UBE2I, USP6, VPREB3, VPS54, VWF, WASHC3, WNT16, XCL1, ZBTB32, ZFTA, ZNF16, ZNF197, ZNF264, ZNF471
Column: 41598_2025_23772_MOESM1_ESM.xlsx-Table_S3-Unnamed_13

Genes (294): ABCB1, ABI1, ADAMDEC1, ADAMTS12, AFF2, AHSP, ALDH1A2, AOX1, APCS, APOA1, APOA2, APOB, ARL8B, BAHCC1, BTNL8, C9, CACNB4, CAMK2B, CBLC, CCL1, CCL22, CCL23, CCNC, CCNG1, CCR3, CCR5, CD160, CD4, CD80, CD8A, CD8B, CD96, CDC27, CDH15, CDK7, CDK9, CDKN3, CEPT1, CGRRF1, CHAF1B, CHD1L, CHIT1, CHRM2, CHRND, CLC, CLCN1, CLCN5, CLCN7, CLEC1A, CLTA, CLTC, CNKSR1, CNR2, COG2, COL10A1, COL19A1, COL1A2, COL5A1, COL5A3, COL6A1, COPA, COPB1, COPS8, CORO7, COX4I1, COX5B, COX6A2, CPA3, CPB1, CRTAM, CSF1, CSF2RB, CSF3R, CTSW, CUBN, CUX2, CXCL13, DBI, DCT, DDX3X, DEFB1, DEPDC5, DIAPH1, DLEC1, DNASE2B, DPEP2, DPT, DPYSL3, DSP, DUT, DVL1, ECHS1, ECT2, EIF2S2, ELANE, ELAVL3, ELL, EMD, ENO1, EPX, ERLIN1, F13A1, FAM124B, FANCA, FAT2, FBXL5, FCAR, FCER1G, FCRL2, FDPS, FGR, FKBP15, FLT1, FOLR2, FOXG1, GCM1, GDF5, GIPR, GMFB, GNG3, GOLGA3, GOLGA4, GOSR2, GP1BA, GP5, GPN3, GPR183, GPR52, GRM6, GTF2H5, GYPB, GZMK, H2AZ1, H3-3B, HBB, HBD, HCK, HDC, HEXB, HIC1, HLA-DQA1, HMOX2, HOXC10, HS3ST3B1, HSP90B1, HSPB7, HTR2B, HTRA2, HYAL2, IARS1, IGLL1, IKZF4, IL12B, IL1A, IL1B, IL2RB, ISLR, ITK, KANK3, KCNJ1, KIAA1614, KIF22, KIF3B, KIRREL1, KLF1, KLF15, KLHL9, KNG1, KRT6B, LAG3, LAIR1, LAMB3, LAMP1, LAPTM4B, LAX1, LECT2, LGALS1, LIMD2, LPO, LTBR, MAP3K9, MAPK12, MBD4, MED7, MGAT2, MKI67, MMP17, MMP3, MMP8, MNT, MORF4L2, MPZL2, MS4A2, MS4A6A, MSL3, MYH7, MYL4, MYL6, MYO16, NAP1L4, NCR1, NDUFB4, NDUFS5, NFKB1, NFYA, NKRF, NKTR, NNAT, NOVA2, NR2C1, PCDHGA11, PDCD1, PHF20, PIWIL2, PKP1, PLCL1, PNMA8A, PNPLA2, POLE, POU3F3, POU6F1, PPP2CA, PREB, PRELP, PRKAG1, PRKG2, PRL, PRTN3, PRX, PSMD2, PSMG1, PTGDR, PTPN4, QRSL1, RALA, RAPGEF6, RBL2, RGS13, RING1, RNASE2, ROBO4, RPA3, RPL8, S100A12, SARDH, SEC24A, SFN, SGCD, SGCG, SIGLEC6, SIRPG, SLAMF8, SLC19A1, SLC45A2, SLC4A1, SNUPN, SNX2, SOX15, SP140, STAP1, STUB1, SULT2B1, SUPV3L1, TACSTD2, TGFA, THADA, TMED1, TMEM40, TNFRSF13B, TNFRSF14, TNFRSF4, TNFSF11, TNNI1, TNXB, TP53AIP1, TRAT1, TREM1, TRIM48, TRMT61A, TRPM1, UBASH3A, UBE2B, UBE2N, UTP20, VWF, XCL1, XPNPEP3, ZAP70, ZBTB22, ZBTB32, ZKSCAN3, ZNF629, ZNF710, ZNHIT3
Column: 41598_2025_23772_MOESM1_ESM.xlsx-Table_S3-Unnamed_14

Genes (275): AAK1, ACTR1A, ADAMTS12, AHSP, AP2S1, AP3B1, APCS, APOA1, APOA2, APOBEC3C, APOC3, ARHGAP15, ARHGAP33, ASAP3, B3GNT3, BANP, BEST1, CALB1, CCDC81, CCL24, CCL25, CCL7, CCL8, CCR1, CCR2, CCR5, CCR6, CD19, CD33, CD37, CD86, CD8B, CDH18, CDH19, CDK4, CENPE, CETN3, CETP, CGRRF1, CHMP7, CHRND, CHRNG, CLCN7, CLEC10A, CLEC5A, CLIC1, CLSTN2, CMKLR1, CNKSR1, CNTFR, COL3A1, COL6A1, COL6A2, COMP, COPA, COPB1, COPZ1, COX7B, COX8A, CPA1, CR1, CRTAM, CRYBB1, CSF1R, CSN1S1, CSNK2A2, CTBP2, CTNNA1, CTSG, CUEDC2, CX3CR1, DAXX, DCTN6, DIPK2B, DLG2, DLK2, DNAJB1, DR1, DVL1, ECHDC1, ECHS1, EDA2R, EDNRB, EIF4E2, EIF6, ELF3, ELN, EMCN, EPHA3, ERF, ERN1, ETF1, EWSR1, EXD2, FARP2, FBLN2, FBXO7, FCER2, FCN1, FCRL2, FDX1, FGF7, FGFR3, FLT4, FPR3, FXYD7, G0S2, GAD2, GATA1, GDI2, GNAS, GOLGB1, GOT2, GPD1, GPR15, GPR18, GPR3, GRB7, GYPE, GZMM, H4C6, HAMP, HBD, HDC, HINT1, HK3, HMGB2, HMGN4, HMOX2, HNRNPA1, HNRNPU, HOXD1, HPGDS, HS3ST2, HSPA4, HYAL2, ICOS, IFNAR1, IFT38, IL18RAP, IL1B, IL2RA, IL5RA, IMPDH2, INHBC, INPP4A, IPO5, IRF4, ITGB4, ITIH3, JAK3, KIF3B, KLF1, KLRG1, KRT14, KRT75, KRTAP1-1, KSR1, LDB1, LEP, LILRB4, LLGL2, LSM1, LSM2, M6PR, MACROH2A1, MAP2K5, MAP3K7, MAPK12, MASP1, MCF2L2, MDC1, MEN1, MLH1, MLLT1, MMP17, MMP19, MMP25, MMRN2, MORF4L2, MPHOSPH6, MPO, MRPL24, MTMR3, MTRF1, MUC6, MYBL2, MYH8, MYOZ1, NBR1, NEK2, NFATC4, NFRKB, NKAPD1, NKG7, NPAT, OMG, P4HB, PARP11, PDE3A, PHF20L1, PI3, PIK3C2A, PLCL1, PNP, PODXL, POU3F3, PPP2CA, PPP2R5C, PRF1, PRMT2, PSD, PTEN, PTGDR, PTN, RAB25, RAD9A, RARA, RBL2, REM1, RETN, RNASE2, RNASE3, RNF216, RNF34, RPL37A, RPL38, RUVBL1, S1PR2, SCEL, SEC24A, SH2D1A, SIM1, SLC11A1, SLC17A4, SLC1A7, SMAD5, SNPH, SNRPD1, SOX15, SOX18, SPAG16, SPAG8, SSNA1, STAG3, STAT2, SULT2B1, SUPV3L1, TBC1D16, TBCC, TBX21, TEK, TMEM147, TMEM39A, TNFRSF13B, TNNT2, TNPO3, TPP1, TPP2, TRAF3, TREM1, TRPM6, TRRAP, TSC1, TSPAN13, TUBA1B, TXN, UBE2G1, UBE2L3, USO1, VPREB3, WRAP53, XPNPEP2, ZFC3H1, ZMYND11
Column: 41598_2025_23772_MOESM1_ESM.xlsx-Table_S3-Unnamed_15

Genes (268): ABCC2, ACE, ADM2, AHSP, ALDH1A2, APOA1, APOA2, APOC1, APOC3, APOE, ARHGEF15, ATG2B, BAIAP3, BCKDK, BTNL8, CAMK2B, CCDC121, CCL13, CCL22, CCR4, CCR5, CD180, CD72, CD79A, CDC50B, CDK7, CEACAM4, CEACAM7, CENPF, CHGB, CHRNG, CIAPIN1, CKM, CLEC10A, CLTA, CMKLR1, CNGA3, CNR2, COL14A1, COL5A1, COL6A2, COL6A3, COPA, COPB1, COX8A, CRH, CRISPLD2, CRYBB3, CSNK1G2, CSNK1G3, CSTF1, CTNNA1, CX3CR1, CYBB, DAXX, DHX16, DIAPH1, DNAJB1, DNASE1, DNASE2B, DOK5, DPP6, DR1, DYNC1LI2, EBF2, EIF2B2, EIF3E, EIF3G, ELL, ELN, ERAL1, ERBB3, ERN1, ETF1, ETV3, FBXL8, FBXW4, FDX1, FGF7, FGFBP1, FGG, FMO2, FOLR2, FOXG1, FOXI1, FPR2, FRMPD4, FTL, GALNT8, GAP43, GH1, GJA4, GJB3, GNB3, GP5, GPI, GPR17, GPR18, GPR183, GRAP2, H2BC14, H4C6, HADHA, HBB, HDC, HERC3, HEXB, HIVEP3, HLA-DOA, HMGB2, HNRNPA1, HNRNPA2B1, HOXD11, HTR1B, ICOS, IDUA, IFNAR1, IFNG, IGLL1, IL3RA, IL5RA, IPO5, IRF6, ITGAX, ITGB4, ITIH4, JMJD6, KCNC3, KCNJ5, KHDRBS2, KIF22, KIF2A, KLF15, KLRG1, KRT5, LAD1, LAPTM4A, LAPTM4B, LGALS1, LSR, LTF, LY6D, MATN1, MBD4, MBTPS1, MGAT2, MGAT5, MGST3, MKRN2, MMP11, MMP28, MMRN2, MRTFA, MS4A2, MSR1, MUSK, MYBPC2, MYCT1, MYL1, MYO1F, NCKAP1, NCR1, NEK1, NFE2L2, NHEJ1, NMUR1, NPAT, NPHP4, NUCLEOLIN, NUMA1, PARN, PCNA, PCNT, PDE6D, PF4V1, PGLYRP1, PHF7, PKP1, PLS3, PNPLA2, PODNL1, POLR2E, POP5, PPIB, PPM1F, PPP2CA, PPP2R2A, PPWD1, PRB4, PRRC1, PSG11, PTGDR, PTGES, PTGIR, PTN, PURA, PWP1, QPCT, RAB3B, RALA, RASA2, RASL12, RETN, RHOD, RIPK4, RNASE3, RNF113A, ROBO4, RPL38, RPLP2, RPS6KC1, RRP8, S100A14, S100B, SACM1L, SAMSN1, SBF1, SCN5A, SCRG1, SDF2, SEC23IP, SLC16A1, SLC19A1, SLC29A1, SLC31A1, SLC5A2, SLITRK3, SMAD5, SMC6, SMCP, SNTB2, SOCS3, SON, SORCS3, SPATS2, SPEG, SPINT2, SPTAN1, STAR, SULT2B1, SVEP1, TACSTD2, TIE1, TKTL1, TMEM222, TNFRSF13B, TNXB, TPP1, TRAT1, TRIM27, TRIM28, TRPM6, TSPAN32, TSPYL1, TSSK1B, TTN, TUG1, UBE2G1, UPK3A, UTP6, VAPA, VPREB1, VPREB3, WDR18, XCL1, YIF1A, ZAP70, ZBTB32
Column: 41598_2025_23772_MOESM1_ESM.xlsx-Table_S3-Unnamed_16

Genes (256): ADAT1, AFF2, AFTPH, AIMP1, AP1M2, APOA2, APOC1, APOC3, APOE, APOH, APPBP2, ARG1, ASAP2, ATF6B, C6orf120, CA14, CCL17, CCL4, CCR2, CD209, CD244, CD79A, CD79B, CD96, CDH18, CETN2, CHN1, CKM, CLDN5, CLEC10A, CLEC1A, CMKLR1, COL14A1, COL19A1, COL5A2, COL6A3, COL8A2, COPB1, COPS6, COX6A2, COX7C, CPA3, CPAP, CPB1, CRTAM, CRYBB1, CRYGC, CSE1L, CSF1, CSHL1, CSNK2A2, CTBP1, CTLA4, CTSK, CUEDC2, CUX2, CX3CR1, CXCR3, CXCR6, CYBB, CYC1, DAD1, DAXX, DCTD, DEPDC5, DHX8, DPP8, DR1, DSP, ECT2, EEF2, EIF3E, ELK4, EPHB2, EPX, ERAL1, ERF, ESR2, EWSR1, FABP6, FAM124B, FAM76A, FBXW11, FBXW4, FCRL2, FDPS, FDX1, FGFBP1, FIBP, FKTN, FLNC, FLT3, FPR3, FSHB, FTL, FXYD7, GABRQ, GAD2, GATA1, GEM, GGNBP2, GIMAP6, GJB4, GJB5, GNG3, GNLY, GOLGA3, GP1BA, GP5, GPR15, GPR25, GRB2, HCFC1, HCK, HES2, HEXA, HLA-DOA, HMBS, HNRNPA1, HNRNPH3, HPGDS, HRH4, HS3ST3B1, ICOS, IFT38, IGLL1, IL10, IL2RB, IL3RA, IL5, IL9, ILK, ITGA8, ITGA9, ITGB7, ITK, JUP, KANK3, KCNA5, KCNJ1, KCNK7, KCNN1, KDELR2, KLHL9, KLRD1, KLRG1, KRT5, KRT6A, KRT75, KSR1, LAIR1, LDHB, LGALS1, LPAR4, MANF, MAP3K9, MAPK12, MAPK14, MBNL1, MIOS, MNT, MPO, MS4A6A, MSL3, MST1R, MTMR3, MYBPC2, MYL11, MYL4, MYO9B, MYOZ1, NBR1, NCF4, NCK1, NDUFB1, NFATC4, NFE2L2, NGDN, NUDCD3, OMD, PARP2, PAX5, PCDH1, PFN2, PGF, PGLYRP1, PHF1, PI4KB, PKLR, PLCL1, PLXDC1, PNOC, PODNL1, POLA1, POLR2G, PPP2R5D, PRDM2, PRKG2, PSG11, PSMC5, PSMD10, PTK6, PTX3, QRSL1, RAB25, RAPGEF6, RBL2, RER1, RIOK3, RNASE2, RNH1, RPS6, S100B, S1PR2, SALL1, SDC2, SH2D3A, SIRPG, SIT1, SKI, SLC19A1, SLC1A2, SLC31A1, SLC45A2, SLC6A12, SNPH, SNUPN, SON, SP140, SSR4, SSTR3, STAB1, STAG3, STUB1, SUPT6H, SUPV3L1, TBX5, TIE1, TNFSF11, TNFSF18, TPO, TRADD, TRAT1, TRPM3, TRPM6, TSPAN32, TSPO2, TUT1, TXNL1, UBA5, VPREB3, ZBED2, ZBP1, ZCCHC8, ZNRF4, ZZZ3
Column: 41598_2025_23772_MOESM1_ESM.xlsx-Table_S3-Unnamed_17

Genes (233): AGK, AGPAT4, AICDA, AKAP3, ANKRD55, AP1M2, APOC1, APOC3, APOE, ARG1, ARL8B, ASGR2, ATP6V1G1, ATP8B4, BAG3, BAHCC1, C19orf53, CCL18, CD164, CD209, CD79B, CEPT1, CHGB, CHRNA4, CIAPIN1, CLDN4, CLDN5, CNN2, CNTFR, COL13A1, COL6A1, COPS2, COX5B, COX7A1, CPA1, CPB1, CRTAM, CSF1R, CSN1S1, CSNK1A1, CTNNA1, CTRB2, CTSG, CX3CR1, CYBA, CYP11A1, CYP19A1, CYP27A1, DAXX, DDOST, DDX10, DES, DHX34, DIAPH1, DIPK2B, DLST, DNAJB1, DPAGT1, DR1, DUSP8, EIF2S2, EIF4G2, EIF5, EMCN, EMILIN1, ERG, F13A1, F2RL2, FAM124B, FBXL8, FCAR, FCRL2, FGF7, FGF9, FGFBP1, FGR, FLT4, FMO1, FN1, FNBP4, FTL, GABPA, GAP43, GDI2, GGA2, GIN1, GLE1, GNA15, GNG3, GOLGA4, GOT2, GP5, GPR15, GRM3, HADHB, HCRTR1, HDC, HERC3, HEXB, HK3, HLA-DOA, HMGB2, HNF1B, HPCA, HPGDS, HTR3A, HYAL2, ICOS, IGLL1, IK, IL10, IL17RC, IL18RAP, INPP5A, IPCEF1, IPO7, ITGA2B, ITGA9, ITGAL, KCNJ5, KCNMB1, KDR, KEAP1, KIF5A, KLRB1, KLRG1, KRT1, KRT6A, KRT6B, KRT6C, LAD1, LAMP1, LEPROTL1, LILRA5, LONP1, LRCH4, LY9, LYVE1, MAB21L2, MASP1, MBD4, MECR, MGAT2, MLANA, MMP17, MPHOSPH6, MPO, MRPS31, MS4A2, MYBPH, MYH1, MYH2, MYOD1, NAALADL1, NFE2L2, NGDN, NGLY1, NKG7, NMUR1, NPR1, NR2C1, NYX, OCRL, OLIG2, OSM, P2RX7, PDGFB, PDZK1IP1, PGK1, PGLYRP1, PHKG1, PI3, PLCB2, PLCG1, PLCL1, POLE2, POU4F2, PPP2CA, PRDM4, PRKN, PRTN3, PSKH1, PTP4A2, PTPN11, PURA, RAB25, RAG2, RALA, RARA, RBP1, REM1, RNGTT, RPL37A, RREB1, RRP1B, RUVBL2, SCRN1, SDAD1, SEC63, SELE, SERPINC1, SF3B5, SLC1A7, SLC6A12, SLC6A7, SNX2, SOCS3, SON, SOX15, SPAG8, STAC, STUB1, SUPV3L1, TBX21, TBX5, TCF3, TGM3, TMED1, TMEM39A, TMEM40, TNFRSF4, TRAF1, TRAT1, TREML2, TSPAN13, TTN, TULP4, WIPI1, WNT2, XCL1, ZBP1, ZBTB40, ZMYND11
Column: 41598_2025_23772_MOESM1_ESM.xlsx-Table_S3-Unnamed_18

Genes (237): ABCF2, ABI1, ADAMTS8, AP1M2, APOC3, APOE, APOH, ARHGEF15, ATP8B4, AURKAIP1, BAAT, BAG2, C19orf53, CALCOCO2, CBX6, CCL22, CCL23, CD101, CD160, CD209, CD84, CEACAM1, CETP, CFH, CHRNG, CLDN3, COL5A3, COL6A2, COPA, COX6A2, COX7A1, COX7B, CPN1, CRHR2, CSF1, CSF3R, CSNK2A2, CXCL9, CXCR6, CYBB, CYP2A7, DAB2, DCTN1, DMWD, DNAJB1, DNAJB14, DR1, DRG2, DUSP8, DYNC1H1, E4F1, EBAG9, EIF4G2, ENO1, EPB42, EPO, ERH, ESD, FANCE, FBXL4, FBXW4, FCAR, FCER1G, FCN1, FCRL2, FGB, FGF12, FN3K, FOXP3, FST, FTL, GATA1, GCM1, GDF5, GDI2, GEM, GK2, GLO1, GLRA2, GNLY, GOLGA1, GP9, GPR18, GPR25, GRIA3, GRIK3, HACL2, HADHA, HADHB, HCCS, HES2, HEXA, HLA-DPB1, HMGN4, HOXD3, HPGDS, HRC, HRH2, HSD17B3, ICOS, IDUA, IFI6, IFNA2, IKZF4, IL10RA, IL3RA, IL5, IRF5, ITGA3, ITGA9, KCNJ14, KCNJ5, KEL, KIF3B, KIFC3, KLHL3, KLRB1, KRT1, KRT14, KRT6B, LAG3, LAMA5, LECT2, LILRA5, LRCH4, LY9, LYL1, MAPK12, MCF2, MCHR1, MCOLN1, MGST3, MMRN2, MOGAT2, MPL, MPZL2, MRPL12, MRPS2, MSL3, MTDH, MTIF2, MYBPC2, MYOG, NAA16, NCAPD3, NCK2, NDUFB1, NFE2L2, NPY5R, OBSCN, OGN, P2RX1, PABPC3, PARP11, PDE1B, PFDN5, PGLYRP1, PLCG1, POLR2A, POU3F1, POU6F1, PPL, PPP2CA, PRDM10, PRDM2, PRKCB, PSMD8, PSRC1, PTGIR, PTTG2, PWP1, RAG2, RELA, RETN, RFX2, RHD, RING1, RPL14, RPL8, S100A14, S100B, SACM1L, SCRG1, SDC2, SDCBP, SEMA6B, SERPINB5, SERPINC1, SERPINI2, SETD2, SFN, SGSM2, SIRPG, SLC24A1, SLC9A5, SMAP1, SNF8, SNTB2, SON, SOX18, SPCS1, SPN, STAP1, SULT2B1, SYN2, TBC1D16, TBC1D2, TBCC, TCEAL4, TCF21, TECPR2, TFAP2C, THAP3, TNFSF18, TOMM20, TOP1, TOR1A, TP73, TPP2, TRAF3IP3, TREM2, TSC1, TSLIG3A, TSPYL1, TUG1, UBE2Q1, UCP2, URB1, VCAN, VTI1B, VWF, YME1L1, ZAP70, ZNF154, ZNF263, ZNF264, ZNF471
Column: 41598_2025_23772_MOESM1_ESM.xlsx-Table_S3-Unnamed_19

Genes (235): AKAP3, ANAPC13, AP3B1, APOE, APOH, ARHGAP15, ARHGEF1, ARSL, BCHE, BDH1, BHMT, CABIN1, CCL23, CD163, CD96, CDC14A, CHMP7, CHRM2, CLCNKB, CLEC1A, COL6A3, COPB1, COQ6, COX7B, CPSF4, CRIP1, CRMP1, CRYGA, CTBP1, CTBP2, CTNNBL1, CTRL, CXCL3, CYBB, CYC1, DCC, DCN, DCT, DDB1, DDX41, DEPDC5, DES, DIDO1, DNAJB1, DPT, DRG2, DYNC1H1, E4F1, ECT2, EHF, EIF4EBP2, EIF4G1, EPN2, EPRS1, ERG, ETV3, FBXO21, FBXW11, FCER1A, FCER1G, FCRL2, FDX1, FKBP2, FLOT2, FLT4, FMO1, FNTA, FOLR2, FOXC1, FZD9, GABBR1, GCNT2, GLB1, GNA13, GNG3, GOLGA4, GOT2, GPI, GPR3, GRIA3, GRM2, GRM6, GSTM5, H3C1, HACL2, HAS1, HCFC1, HDC, HES2, HEXA, HEXB, HLA-DOA, HNRNPM, HOXB2, HRC, HSP90B1, HSPA4, HSPA6, HYAL2, ICOS, IDE, IFNW1, IFT54, IL12B, IL5, ILF2, IMPDH2, INTS15, ITGA2B, ITGAL, ITGB3, ITK, KALRN, KANK3, KCNK13, KCNN3, KIF22, KLRD1, KLRG1, KRT14, KRT16, KRT75, LAIR1, LAPTM4A, LDHB, LIMK2, LONP1, LPAR4, LRP2BP, LRPPRC, LTA, LTC4S, MAP3K3, MARCO, MATN1, MED31, METAP2, MMP8, MPL, MPO, MRPS27, MSR1, MT2A, MYCT1, NCR1, NDUFB7, NFATC4, OLFML2A, OMG, P2RY14, PAX5, PAX8, PCDHGC3, PDZK1IP1, PEX19, PFN2, PIKFYVE, PKP1, PLCL1, PLXDC1, PODNL1, POU2F1, POU6F1, PREB, PRF1, PRKG2, PRSS8, PSD, PSMD2, PTGER1, PTPN7, PYHIN1, R3HDM1, RAB25, RAB8A, RAG2, RAPSN, RBM5, RFC2, RGS1, RNF41, ROBO4, ROM1, RPN1, RPS14, RRAS2, RRM1, RWDD3, RXRB, S100B, SAMSN1, SETD2, SFPQ, SGCA, SH2D1A, SLAMF8, SLC16A1, SLC19A1, SLC25A44, SLC4A5, SPIB, SSR1, STAR, SUPV3L1, TACSTD2, TBCC, TBX21, TCEAL4, TCTN3, TFAP2C, TFDP1, TIE1, TLR7, TMEM147, TMEM40, TOR1A, TPP2, TRAF3IP3, TRAT1, TRO, TXN2, UBA5, UBE2B, USP16, USP36, USP4, USP7, WFDC1, WWP2, XPOT, YAP1, ZKSCAN3, ZMYM1, ZNF264, ZNF701
Column: 41598_2025_23772_MOESM1_ESM.xlsx-Table_S3-Unnamed_20

Genes (223): AAK1, ACTR1A, ADM2, ANKRD55, APH1B, APOH, ARPC1A, ARSL, ASGR1, ATP6AP2, ATP6V0D1, BCL2L11, CCL24, CD226, CD244, CD96, CEACAM1, CFB, CFI, CHRNA2, CIITA, CILP, CLDN5, COL5A3, COL8A2, CORIN, COX8A, CPAP, CRYBA4, CSF2RB, CTLA4, CTNNBL1, CX3CR1, CXCR3, CYBA, CYP19A1, CYP2A7, DAB1, DGKB, DHX34, DIO2, DLX4, DOC2B, DOLK, DSTN, DUSP11, DVL1, DYNC1LI2, ECT2, ELK1, ELK4, EMD, EPCAM, EPRS1, ESS2, EXOSC5, FCER1G, FCN1, FDX1, FEN1, FEZ2, FGFBP1, FGL2, FLT1, FNBP4, FOLR2, FOLR3, FOXC2, FOXD1, FOXP3, FRMPD4, FST, FTO, G0S2, GABRA1, GABRA4, GDF2, GGA2, GIPR, GJB1, GLUD1, GNLY, GPR17, GPR171, GRIA1, GRIK3, GUCY2D, GYG1, H3C1, HADHB, HAND2, HAS1, HAUS3, HCRTR1, HDLBP, HEXA, HEXB, HK3, HNRNPA0, HNRNPL, HTR3A, IK, IL17A, IL1A, IL21R, IL2RA, IL5, INSL3, INSM1, IPCEF1, IRF4, ITGA2B, ITGA9, JAK3, KCNJ5, KCNK10, KCNK7, KCNMB1, KCNN3, KRT1, KRT16, KRT17, KSR1, LAG3, LAMA5, LMTK2, LTK, LYL1, M6PR, MAPK12, MASP1, MBD4, MKRN2, MMADHC, MMP19, MOG, MPO, MRPL12, MRPS31, MS4A6A, MSL3, MYBPC1, MYBPH, MYOF, NACA, NCR1, NDFIP1, NDUFA8, NFKB1, NMUR1, NNAT, NOL9, NOTCH4, NPM1, NQO1, PCDH12, PEX12, PHF20L1, PHKG1, PLA2G4A, PPM1B, PPP2CA, PRKACG, PRKAG1, PRKG1, PRTN3, PTK6, PTPN4, PTPRC, RAB25, RAB5B, RAD9A, RAPGEF1, RAPGEF6, RASIP1, REM1, RFC5, RGS9, RNASE2, RNF34, ROS1, RPE65, RPL38, S100A14, S100A2, S100A6, SDS, SELPLG, SERPING1, SETD1B, SF3A3, SLC35A2, SMC5, SMC6, SNPH, SS18L2, SSTR3, STX8, SUB1, TACO1, TACR3, TACSTD2, TCL1A, TCOF1, TEK, TFCP2, TMEM184B, TMEM40, TNFRSF4, TOP2A, TRADD, TRAF1, TRAP1, TRO, TSHB, TSHR, TUB, TULP4, UBE2D1, XPOT, XRCC2, ZFC3H1, ZNF200
Column: 41598_2025_23772_MOESM1_ESM.xlsx-Table_S3-Unnamed_21

Genes (218): AAAS, AAK1, ACD, ADAM12, ADNP, AGK, ALDH1A2, AMZ2, ANKRD55, AP1M2, ARHGEF1, ARHGEF5, ARSL, ASGR1, BAG2, BEST1, BHMT, C1R, CA5B, CCR6, CDK5RAP1, CFAP298, CIITA, CLDN6, COL13A1, CRYBB1, CSTF2T, CTSG, CXCR6, CYBB, CYP17A1, DACH1, DAD1, DCN, DGKG, DHX16, DIPK2B, DNTT, DPF2, DPT, DPYSL3, ECT2, EDNRB, ELN, ELP3, EML3, EPRS1, ERCC4, ERGIC3, ERN1, FANCE, FCER2, FDX1, FGR, FLNC, FLT1, FLT4, FNBP4, FOLR2, FPR2, FPR3, GABRB2, GAD2, GATA1, GGPS1, GJA4, GK, GLE1, GLT8D1, GOLGA1, GOLGA3, GOLGA4, GPR15, GRIA3, GRM2, H2AZ1, H4C6, HADHB, HCFC1, HDAC1, HDLBP, HELZ, HIC1, HK3, HMGCL, HOXD3, HS3ST2, IBSP, ICMT, IFNW1, IFT54, IGFBP2, IL10RA, IL18RAP, IL1B, IL24, IL5RA, INHBC, INPP5B, ITGAL, ITK, KARS1, KCNQ2, KCTD5, KDM6B, KDR, KIF2A, KRT1, KRT17, LAD1, LAIR1, LHX1, LILRB4, LPAR4, LSR, LTA, LY86, LY9, MAB21L2, MAP3K9, MCM4, MCM9, MDH1, MDN1, MED31, MEFV, MSR1, MST1R, MTIF2, MUSK, MYBPC2, MYH11, MYOM1, NAA16, NACA, NCKAP1L, NDUFS8, NPY2R, NTRK1, NUDCD3, NUP98, OBSCN, OLIG2, OSM, P4HB, PCGF3, PEX2, PFN2, PGLYRP1, PJA2, PLD2, PLXDC1, PNP, POP5, PRKG1, PRL, PRMT3, PRSS8, PTGDR, PTGIR, PTPRCAP, PYGM, PYHIN1, RAB25, RAB8A, RAD23B, RASA2, RBL2, RBM34, RRM2, S100A12, S100A14, SCNN1A, SCNN1D, SEC24A, SEMA6B, SERPINB10, SERPINC1, SFPQ, SGCA, SH2D1A, SIPA1L3, SLAMF1, SLC2A2, SLC6A7, SNPH, SOX15, SOX18, SP140, SPCS1, STAB1, STAG3, SYN3, TBC1D5, TBX5, TCOF1, TGOLN2, TIE1, TMEM39B, TNFRSF4, TNFSF11, TOMM7, TOP2B, TOX4, TRIM32, TTN, TUBG1, UAP1L1, VWF, WBP11, WDFY3, WNT1, XRCC2, YAP1, ZAP70, ZBP1, ZFPL1, ZNF471
Column: 41598_2025_23772_MOESM1_ESM.xlsx-Table_S3-Unnamed_22

Paper: PMC12618648 (part 2 of 6)
